Paper: PMC7160494
Gene lists read by software from the paper's tables and supplementary files (Rummagene). Names were converted to human gene symbols, whatever the organism studied; row order is not kept.

Column: EHF2-7-503-s001.docx-3-Correlation
Caption: of these patients are similar to the overall study population (see Supporting Information, Table **S1**)  Figure S1. GDF‐15 correlation: electrochemiluminesence vs normalized protein expression. Figure S2. Observed vs. Predicted % of events at 2 years by tertiles of risk score. Table S1. Baseline characteristics by inclusion (or not) in Biomarker study. Table S2. Biomarker names and respective Olink® panels. Table S3. Hazard ratios and 95% confidence intervals for all the studied biomarkers (n = 276) with regards to the primary outcome. Table S4. Primary outcome biomarker correlation. Table S5. Cardiovascular death biomarker correlation. Table S6. All‐cause death biomarker correlation. Table S7. Correlation of the top biomarkers (sST2, Notch‐3, and GDF‐15) with age, plus the available echocardiographic and electrocardiographic parameters  Click here for additional data file
Genes (5): AMBP KITLG ACE2 PON3 DNER

Column: EHF2-7-503-s001.docx-4-Correlation
Genes (7): ANPEP GDF15 SPP1 TNFRSF11B ACE2 IGFBP7 IL6

Column: EHF2-7-503-s001.docx-5-Corr
Genes (10): GDF15 SPP1 TNFRSF11B PRELP HGF LIFR ACE2 IGFBP7 IL1R1 IL6
